Paper: PMC2642825
Gene lists read by software from the paper's tables and supplementary files (Rummagene). Names were converted to human gene symbols, whatever the organism studied; row order is not kept.

Column: 1471-2164-9-630.nxml--TFBS
Caption: 14 days after atrophy induction. The result of this analysis is reported in Table **6**  Transcription binding sites enriched in the flanking regions of genes that were calculated as differentially expressed in all 4 expression datasets of short-term muscle response to atrophyHox11-CTF1TEADMAXRREB1SP1MyfSRFZNF42_1–4NHLH1NR3C1
Genes (25): CREB1, E2F1, ELK1, ELK4, ESR1, FOXD1, FOXF2, HLF, HNF1A, HNF4A, IRF2, MAX, MEF2A, NFIL3, NFKB1, NHLH1, NR2F1, PPARG, REL, RELA, RREB1, SP1, SRF, TP53, ZNF423

Column: 1471-2164-9-630.nxml--TF
Genes (6): MAX, NHLH1, NR3C1, RREB1, SP1, SRF
